Paper: PMC11830218
Source: Rummagene, which extracts columns of genes from supplementary tables. Genes are given as human symbols even where the study used another organism, and not in the table's order.

Column: 12864_2025_11347_MOESM7_ESM.xls-Table_S4-Unnamed_53
Genes (1035): AATF ABCA3 ABHD17B ABI2 ACSS3 ACTN2 ACVR1B ACVR2A ADAM10 ADAM17 ADAMTS19 ADAMTS20 ADCY5 ADGRF5 ADK AEBP2 AFDN AFF1 AFF2 AFF4 AFG1L AFG2A AGAP1 AGFG1 AGL AGO3 AGPAT3 AGPAT5 AGTPBP1 AHCTF1 AHCYL2 AKAP6 AKIRIN2 AKT3 AMBRA1 AMOTL1 ANGEL1 ANK3 ANKHD1 ANKRD10 ANKRD11 ANO1 ANO8 ANOS1 ANTXR1 AP1M1 AP1S2 APC AQR ARB2A ARFGEF1 ARFGEF2 ARHGAP10 ARHGAP18 ARHGAP21 ARHGAP26 ARHGAP5 ARHGEF10 ARHGEF10L ARHGEF7 ARL13B ARL15 ARMH3 ARPP21 ARVCF ASCC3 ASXL2 ATAD2B ATF2 ATF7IP ATM ATOH8 ATP11B ATP6AP1 ATP6V1C1 ATRNL1 AUH AUP1 AUTS2 AZIN1 B4GALT4 BACH1 BACH2 BANP BBS9 BCAS3 BCKDHB BIN1 BMAL1 BMPER BMPR1B BMPR2 BRAF BRD1 BRD10 BRD2 BRF1 BTAF1 BTBD3 BTBD7 C1orf21 C2CD5 CACNA2D1 CACNB4 CACUL1 CAMSAP2 CAP2 CAPZB CARHSP1 CARNMT1 CARS2 CASK CASP6 CASZ1 CBFB CBX3 CCDC12 CCDC25 CCDC6 CCDC61 CCDC77 CCDC91 CCNY CCPG1 CCSER2 CD2AP CDC14A CDC42 CDC42BPA CDC5L CDC73 CDK11A CDK14 CDK17 CDK19 CDK8 CDKAL1 CDKL5 CELF1 CEP128 CEP76 CEP85L CERK CFAP100 CFAP418 CFAP70 CGNL1 CHD2 CHD7 CHD9 CLASP1 CLASP2 CLCN4 CLEC19A CLIP4 CLOCK CMTM4 CNOT1 CNOT4 CNST CNTFR COG3 COG4 COG5 COG6 COPG2 COQ6 CPEB3 CPSF6 CREB5 CREBBP CRIM1 CSNK1G1 CSNK2A2 CSRP1 CTBP1 CTDP1 CTDSPL CTDSPL2 CTNNA1 CTNNA3 CTNNBIP1 CTNNBL1 CTTN CUL2 CUL3 CUX1 CWC15 CYP39A1 CYRIB CYTH3 DAB2IP DAD1 DAPK1 DCAF5 DCBLD2 DCLK2 DCLRE1C DCPH1 DCUN1D2 DCUN1D4 DDX10 DECR2 DENND1A DENND4C DENND5A DEPTOR DERA DGAT2 DGKB DHX30 DIS3 DIS3L2 DISC1 DLG1 DMD DNAAF9 DNAJB6 DNAJC3 DNMT1 DOCK1 DOCK4 DOCK7 DOT1L DPF3 DPY19L4 DTNA DVL1 DYRK1A EBF1 EBF3 EDC3 EDC4 EEFSEC EFL1 EFR3A EGF EHBP1 EIF2B3 EIF3J EIF4E ELAVL1 ELF2 EMC2 EML1 EML4 ENAH ENG EPB41 EPB41L3 EPC1 EPHB6 EPM2A ERBIN ERC1 ERCC8 ERGIC1 ERGIC2 ERI3 ESR1 ETNPPL EVL EXD3 EXOC6 EXOC6B EXOSC10 EXTL3 EYA1 EYA4 EZH1 FAF1 FAM133B FAM135A FAM13B FAM171A1 FAM53A FANCC FAR1 FAR2 FARS2 FBH1 FBXL17 FBXL5 FBXO30 FBXO32 FBXW11 FCHSD2 FDFT1 FDX1 FER FGF18 FGFR1 FGFR2 FILIP1 FKBP1B FLOT1 FLVCR2 FMR1 FNBP1 FNDC3A FOCAD FOXK2 FOXO3 FOXP3 FRY FSTL4 FUBP1 FUBP3 GADL1 GALNS GALNT10 GALNT18 GAPVD1 GARRE1 GAS2 GATAD2A GBE1 GBF1 GCGR GCH1 GCLM GDE1 GEN1 GHR GIGYF2 GLCCI1 GLS GLYR1 GMDS GNA12 GNAS GOLGA4 GOLGB1 GOLM2 GPALPP1 GPATCH2 GPATCH8 GPD2 GPN1 GRB14 GRIP2 GSK3B GYG1 GYS1 HADHB HDAC2 HDAC4 HEATR5A HECA HIBADH HIPK3 HMBOX1 HNRNPA2B1 HOMER1 HOOK3 HS2ST1 HSD17B12 HSD17B7 HSF1 HSPG2 HTRA1 IARS1 IBTK IDE IGF1R IL1R1 ILF3 INO80D INPP4A INPP5A INSR INTS1 INTS13 INTS4 INTS8 INVS IQCJ IQCK IQGAP1 IQSEC1 IREB2 IRF8 ITFG1 ITGA3 ITGA7 ITGA9 ITPR1 ITSN1 ITSN2 JADE2 JAK2 JMJD1C JPH1 JPT1 KANSL1L KATNA1 KBTBD12 KCNQ1 KCNQ5 KDM1B KDM4B KDM4C KDSR KHDRBS3 KIAA0930 KIAA1217 KIDINS220 KIF13B KIF16B KIF1B KIFAP3 KITLG KLHL18 KLHL24 KLHL3 KLHL9 KMT2C KMT2E KREMEN1 KRR1 L3MBTL2 LAMB2 LAMP1 LATS2 LCLAT1 LCMT2 LCORL LDB2 LDB3 LDLRAD3 LEMD3 LMBR1 LMBRD1 LMO7 LNPK LOXHD1 LRBA LRIG3 LRP12 LRRC1 LRRC2 LRRC28 LRRCC1 LRRFIP1 LSP1 LUC7L2 LYRM9 LZTFL1 MACF1 MAFG MALT1 MAOA MAP2K1 MAP2K4 MAP3K13 MAP3K15 MAP4 MAP4K3 MAP4K5 MAP7D3 MAPK1 MAPK14 MAPK9 MAPKAP1 MAPKBP1 MAPT MARK1 MARK3 MAST4 MATN2 MBNL1 MBNL3 MBOAT1 MBOAT2 MCC ME1 MED12L MED23 MEF2A MEF2C MEGF10 MEMO1 METTL24 MFSD6 MGA MGAT4A MGAT5 MGMT MIB1 MICAL2 MICU3 MINDY4 MKLN1 MKNK2 MLLT10 MLLT3 MMAA MMUT MNAT1 MOB1B MOB2 MON2 MORC3 MOXD1 MPDZ MPP7 MPPED2 MROH1 MRPL3 MSANTD2 MSH3 MSH4 MSI2 MSL3 MTFR1 MTIF2 MTM1 MTMR10 MTMR9 MTR MTUS1 MVB12B MX1 MYBPH MYEF2 MYH9 MYO18B MYO1B MYO1E MYO7A MYO9B MYOM1 MYOM2 NAA35 NAALAD2 NAF1 NAMPT NAPRT NAV2 NAXD NBAS NBEA NBR1 NCKAP1 NCKIPSD NCOA2 NCOA6 NCOR2 NDFIP2 NDUFA9 NDUFAF6 NECTIN1 NECTIN3 NEDD4L NEGR1 NEK6 NEK7 NEMF NEO1 NF2 NFATC1 NFATC3 NFIA NFIB NFIC NFXL1 NHLRC3 NISCH NLN NOP14 NPAS3 NPRL3 NR2C2 NR3C1 NRBP1 NRBP2 NRF1 NSUN4 NT5DC1 NT5DC3 NTRK2 NUMB NUP85 NUP98 OFD1 OGT OIT3 OLA1 OPHN1 OPTN ORC5 OSBP2 OSBPL10 OSBPL8 OTUD7A OTUD7B OXR1 P4HA2 PACRG PAK1IP1 PAN3 PARD3 PARD3B PCBP2 PCCA PCGF5 PCM1 PCMT1 PCMTD1 PCNT PCNX1 PDCD2 PDE10A PDE4D PDE5A PDE7B PDE8A PDGFC PDK2 PDLIM5 PDS5B PDZD2 PDZRN3 PER3 PEX14 PFKM PGM2L1 PGM5 PHF20 PHF3 PHIP PHKA1 PHLDB2 PHLPP1 PIAS1 PIK3C2A PIK3CG PIKFYVE PIP5K1B PITPNB PKDCC PKN2 PKNOX1 PLA2G4A PLCE1 PLEKHA5 PLOD2 PLPBP PLPP1 PLPP3 PLPPR5 PLXNA1 PLXNA2 PLXNC1 PM20D2 PNISR PNPLA3 POC1B POGLUT3 POLDIP3 POLL POLR1E POT1 POU2F1 PPFIA1 PPFIBP1 PPFIBP2 PPHLN1 PPM1A PPM1B PPM1D PPME1 PPP1R12B PPP1R13B PPP2R5A PPP3CA PPP3CB PPP3CC PPP4R1 PPP4R3A PPP6R2 PRDM11 PRDM2 PRKCA PRR5 PRRG1 PRSS12 PSMD1 PSME4 PSPC1 PTBP2 PTEN PTGES3 PTK2 PTP4A2 PTPN12 PTPN3 PTPN4 PTPRE PUDP PXDC1 PXN PXYLP1 QKI QTGAL QTMAN R3HDM1 R3HDM4 RAB11A RAB22A RAB2A RAB4A RAB6A RABGAP1 RABGAP1L RAD23B RAD51B RAI14 RALGPS1 RALGPS2 RANBP10 RAPGEF5 RAPH1 RARS2 RASAL2 RB1 RB1CC1 RBFOX1 RBFOX2 RBM33 RBM39 RBM6 RCL1 RECK REL RELCH REPS1 RERE REV1 REV3L REXO1 RFC1 RGP1 RHBDD1 RHEB RIC1 RIF1 RIMBP2 RIMKLB RIPK2 RNF121 RNF123 RNF20 RNF216 RNF220 RNPC3 RNPS1 ROCK2 ROPN1L RPS19 RPS6KB2 RPS6KC1 RPTOR RRAS2 RREB1 RRN3 RSBN1 RSBN1L RSL24D1 RSRC1 RTN4 RXRA RYR3 SAMD11 SAMD4A SAMD8 SAMTOR SAR1B SASH1 SAXO6 SBNO1 SBNO2 SCAF11 SCAMP4 SCAP SCAPER SCFD2 SCMH1 SDHA SEC23A SELENOI SELENOS SEMA3C SEMA5A SENP5 SENP6 SERPINH1 SESN1 SESTD1 SETBP1 SETD3 SF3A3 SFI1 SH2D4B SH3PXD2A SHARPIN SHOC2 SHPRH SHQ1 SIK2 SIK3 SKP1 SLC10A7 SLC12A4 SLC16A10 SLC16A9 SLC22A15 SLC22A16 SLC22A23 SLC23A2 SLC25A12 SLC25A13 SLC2A13 SLC35A2 SLC36A4 SLC44A1 SLC49A4 SLC4A4 SLC9A6 SLC9A7 SLC9A9 SLCO2B1 SLCO3A1 SLF1 SLK SMAD1 SMAP1 SMARCA2 SMARCC1 SMC5 SMC6 SMG6 SMOC2 SNRK SNX10 SNX13 SNX24 SNX25 SNX4 SNX9 SOBP SOS1 SOX6 SPATS2 SPIDR SPOPL SPPL3 SPTLC2 SREBF2 SRFBP1 SRGAP1 SRGAP3 SRSF1 SSBP2 ST3GAL1 ST3GAL6 ST6GAL1 ST6GALNAC5 ST8SIA4 ST8SIA6 STAU2 STIM1 STIM2 STK24 STK3 STK40 STRN STRN3 STS STX18 STX8 STXBP5L SUCLG2 SUCO SUGCT SUGT1 SUPT3H SVEP1 SVIL SZT2 TAB2 TAF2 TAF8 TANC2 TANGO2 TAOK1 TAPT1 TBC1D14 TBC1D22A TBC1D4 TCF12 TEAD1 TENM3 TENT4A TFCP2 TFDP2 TGFBR1 THRA TIA1 TIMM44 TLK1 TLL1 TM7SF2 TM9SF3 TMEM131 TMEM209 TMEM94 TMPO TMTC1 TMX4 TNFRSF21 TNNT3 TNPO1 TNRC6A TNRC6C TPCN1 TPST1 TRAK1 TRAK2 TRAPPC11 TRAPPC8 TRIP12 TRRAP TSPAN14 TSPAN9 TSPOAP1 TTC17 TTC39C TTC7A TTC7B TTLL7 TUBGCP2 TULP4 TUSC3 TXNDC11 TXNDC9 TXNIP TXNRD2 TYK2 UBAC2 UBE2D1 UBE2D2 UBE2E2 UBE2G1 UBE2K UBE2W UBE3A UBE3D UBFD1 UBP1 UBR5 UCHL3 UGCG UGGT1 UGGT2 UGP2 ULK1 USB1 USH2A USP13 USP22 USP25 USP34 USP45 USP7 UTRN UVRAG VAPA VCL VEGFC VGLL4 VMP1 VPS13C VPS13D VWA8 VWF WAC WAPL WASHC3 WBP4 WDR20 WDR37 WDR48 WDR59 WDR7 WNK2 WWC2 WWP1 WWP2 WWTR1 XPO1 XPO4 XYLT1 YBX1 YBX3 YEATS2 YPEL2 YTHDC1 YWHAE ZBTB46 ZC3HAV1 ZCCHC14 ZCCHC2 ZCCHC7 ZDHHC13 ZDHHC14 ZDHHC3 ZFAND3 ZFAND6 ZNF236 ZNF276 ZNF292 ZNF407 ZNF423 ZNF425 ZNF451 ZNF462 ZNF512B ZNF521 ZNF638 ZNF644 ZNF827 ZNHIT6 ZPR1 ZRANB1
